Paper: PMC10172319
Source: Rummagene, which extracts columns of genes from supplementary tables. Genes are given as human symbols even where the study used another organism, and not in the table's order.

Column: 41467_2023_37993_MOESM6_ESM.xlsx-SCAM_Markers-cluster; 41467_2023_37993_MOESM13_ESM.xlsx-Cd45_2_Merge-cluster
Caption: were also enriched in the TME around mouse BCCs (mBCC) from our X-ray irradiated Ptch1+/−;K14-creER;p5**3**  Supplementary Data 3
Genes (6): C2 C3 C4A C5 C6 C7

Column: 41467_2023_37993_MOESM4_ESM.xlsx-HuBCC5_CD45_HLADR_markers-gene
Caption: CD207+ Langerhans cells, ITGAM+CD68HiTREM2- macrophages, or ITGAM+CD68HiTREM2+ macrophages (Fig. 2a, b and Supplementary Data **1**)  Supplementary Data 1
Genes (1472): A2M ABCA1 ABCF1 ABHD12 ABHD17B ABHD2 ABHD3 ABHD5 ABI1 ABI2 ABL2 ACADVL ACAT2 ACKR3 ACOT9 ACP5 ACSL1 ACSL3 ACSL4 ACSL5 ACTB ACTG1 ACTN4 ACTR2 ADA ADA2 ADAM19 ADAMDEC1 ADAP2 ADCY3 ADGRE5 ADM ADPRH AGAP3 AGO2 AGPAT2 AGPAT4 AHNAK AHR AHSA1 AIDA AIF1 AKAP13 AKR1B1 ALAS1 ALCAM AMD1 AMPD3 ANKH ANKRD10 ANP32B ANPEP ANTXR2 ANXA2 ANXA5 ANXA6 AOAH AP1B1 AP1S2 AP2A2 APH1A APLP2 APOBEC3A APOC1 APOE APOL6 APP AQP9 ARAP2 AREG ARF1 ARF3 ARF4 ARFGAP3 ARGLU1 ARHGAP18 ARHGAP30 ARHGAP4 ARHGAP5 ARHGDIB ARHGEF2 ARID1B ARID5A ARID5B ARL4C ARL5B ARL6IP4 ARL8A ARL8B ARLN ARPC2 ARPC4 ARPC5 ARRB2 ARRDC2 ASAH1 ASAP1 ASH1L ASPH ATF3 ATF4 ATF5 ATG3 ATL3 ATM ATOX1 ATP13A3 ATP1A1 ATP1B1 ATP1B3 ATP2B1 ATP2C1 ATP5F1E ATP5MC2 ATP6AP1 ATP6AP2 ATP6V0B ATP6V0D1 ATP6V0E1 ATP6V1B2 ATP6V1C1 ATP6V1F ATP6V1H AZIN1 B2M B3GNT2 B3GNT5 B3GNT7 B4GALT1 B4GALT5 BACH1 BAG3 BANP BASP1 BAZ2B BCAR3 BCAS2 BCAT1 BCL2 BCL2A1 BCL2L1 BCL3 BCL6 BID BIRC2 BLVRB BMP2K BNIP3L BRI3 BRK1 BST2 BTBD19 BTBD7 BTG1 BTG2 BTG3 BUD31 BZW1 C1QA C1QB C1QC C1orf122 C1orf162 C1orf54 C1orf56 C2 C3AR1 C5AR1 C6orf62 CACYBP CALM1 CAMLG CANX CAPG CAPN2 CAPZB CARD16 CARD19 CARD8 CAST CCDC12 CCDC71L CCDC85B CCL13 CCL2 CCL20 CCL22 CCL3 CCL3L1 CCL4 CCL4L2 CCL5 CCL8 CCNL1 CCR1 CCR5 CCRL2 CCT6A CD109 CD14 CD163 CD163L1 CD164 CD1A CD207 CD209 CD274 CD276 CD300A CD300C CD300E CD302 CD37 CD4 CD44 CD46 CD48 CD52 CD53 CD55 CD59 CD63 CD68 CD74 CD81 CD82 CD84 CD86 CD9 CD93 CD99 CDC42 CDC42EP2 CDC42EP3 CDCA4 CDKN1A CDV3 CDYL CEBPB CEBPD CEMIP2 CEP170 CERS2 CFD CFL1 CFLAR CFP CGAS CHCHD10 CHCHD2 CHD2 CHIC2 CHMP4B CHORDC1 CHST11 CHST15 CHST2 CHST7 CIRBP CITED2 CKAP4 CKS2 CLCF1 CLDN1 CLEC10A CLEC2B CLEC4E CLEC7A CLIC1 CLIC4 CLK1 CLN8 CLTB CLTC CMIP CMTM3 CMTM6 CNBP CNPY3 COLEC12 COMT COPB1 COTL1 COX5B COX6A1 COX6B1 COX7A2 COX7B COX8A COXFA4L3 CPD CPEB4 CPM CREB5 CREBL2 CREG1 CREM CRK CSF1R CSGALNACT2 CSNK1A1 CSNK1D CSRNP1 CSRP2 CST3 CST7 CSTA CSTB CTNNA1 CTNNB1 CTSB CTSC CTSD CTSL CTSS CTSZ CUL1 CUX1 CXCL1 CXCL12 CXCL2 CXCL3 CXCL5 CXCL8 CXCR4 CXXC5 CYBA CYCS CYP1B1 CYRIA CYTH1 CYTH4 CYTIP DAB2 DAPK1 DAPP1 DCP2 DCUN1D3 DDHD1 DDX24 DDX39B DEDD2 DENND5A DHRS7 DHX36 DMXL2 DNAJA1 DNAJA4 DNAJB1 DNAJB4 DNAJC3 DNM2 DOCK10 DOK2 DOT1L DPP7 DRAM1 DRAM2 DRC9 DSE DSP DUSP1 DUSP6 DYNLL1 DYNLT1 E2F3 ECE1 EDEM1 EEA1 EEF1A1 EEIG2 EGR1 EHD1 EHD4 EID1 EID3 EIF1 EIF1B EIF2AK3 EIF2S2 EIF3K EIF3L EIF4A2 EIF4A3 EIF4E EIF5B EIF6 ELK1 ELL ELL2 ELOB ELOVL5 EMB EMD EMILIN2 EMP3 ENGASE ENO1 EPAS1 EPB41L3 EPHX1 ERCC6 EREG ERGIC1 ERN1 ERRFI1 ETHE1 ETS1 ETS2 ETV3 EVI2B EZR F13A1 FABP5 FAM107B FAM133B FAM91A1 FAS FAU FBXO34 FCER1A FCER1G FCGBP FCGR1A FCGR2A FCGR2B FCGR3A FCGRT FCN1 FEM1B FERMT3 FGFR1 FGL2 FGR FILIP1L FKBP1A FKBP4 FLNA FMN1 FMNL2 FNBP1 FNBP4 FNDC3A FNDC3B FNIP2 FOLR2 FOS FOSB FOSL1 FOSL2 FOXO3 FPR1 FPR2 FPR3 FRMD4A FRMD4B FTH1 FTL FUCA2 FURIN FUS FXR1 FXYD5 FYB1 G0S2 G3BP1 GAA GADD45A GADD45B GADD45G GAPDH GAS6 GAS7 GATM GBP1 GBP2 GCH1 GEM GGNBP2 GIMAP4 GIMAP7 GJB2 GK GLIPR2 GLRX GLS GLUL GM2A GMFG GNA12 GNA13 GNAI2 GNAS GNG5 GNPDA1 GNS GOLGA7 GOLGB1 GOLIM4 GPAT3 GPAT4 GPBP1 GPCPD1 GPNMB GPR132 GPR155 GPR157 GPR183 GPR34 GPR35 GPR65 GPR84 GPRIN3 GPSM3 GPX4 GRAMD1A GRB2 GRINA GRK2 GRN GSAP GSTO1 GSTP1 GTF2I GTF3C6 GUK1 GYPC GZF1 H3-3A HAVCR2 HBEGF HBP1 HCK HCLS1 HCST HDGF HELZ HERPUD1 HES1 HEXA HEXB HIF1A HIPK2 HIVEP1 HIVEP2 HK2 HLA-A HLA-B HLA-C HLA-DMA HLA-DMB HLA-DPA1 HLA-DPB1 HLA-DQA2 HLA-DQB2 HLA-DRA HLA-DRB1 HLA-DRB5 HMGB1 HMGB2 HMGN1 HMGN2 HMGN3 HMOX1 HNRNPA0 HNRNPA2B1 HNRNPC HNRNPD HNRNPDL HNRNPH1 HNRNPH2 HNRNPM HNRNPU HOMER3 HS3ST1 HS3ST3B1 HSP90AA1 HSP90AB1 HSP90B1 HSPA13 HSPA1A HSPA1B HSPA5 HSPA6 HSPA8 HSPB1 HSPD1 HSPE1 HSPH1 HTRA1 ICAM1 ICAM4 ID3 IDH1 IDO1 IER2 IER3 IER5 IER5L IFI16 IFI30 IFITM2 IFITM3 IFNAR1 IFNAR2 IFNGR2 IFRD1 IGF1 IGF2R IGFBP4 IGSF21 IL10 IL10RA IL1A IL1B IL1R1 IL1RN IL23A IL2RA IL3RA IL4I1 IL4R IL6 IL6R IL6ST IL7R ILK INF2 INHBA INSIG1 INTS6 IQGAP1 IQGAP2 IRAK1 IRAK2 IRAK3 IRF2BP2 IRF4 IRS2 ISG20 ITGA4 ITGA5 ITGAM ITGAV ITGAX ITGB1 ITGB2 ITGB8 ITM2B ITPKB ITPRIP IVNS1ABP JAK1 JAML JARID2 JUN JUNB JUND KBTBD11 KBTBD8 KCNN4 KCTD12 KCTD20 KDM5A KDM5B KDM6B KDM7A KHDC4 KIAA0930 KLF10 KLF11 KLF2 KLF4 KLF6 KLHL21 KLHL24 KLHL6 KMO KYNU LAIR1 LAMB3 LAMP1 LAMTOR1 LAMTOR4 LAP3 LAPTM5 LCP1 LCP2 LDHA LFNG LGALS1 LGALS2 LGALS3 LGALS3BP LGALS9 LGMN LHFPL2 LILRA5 LILRB2 LILRB4 LILRB5 LIMS1 LIPA LITAF LMBRD1 LMNA LPAR6 LPCAT1 LPXN LRP12 LRRC8C LRRFIP1 LSS LTC4S LUC7L3 LY96 LYPD3 LYZ MACF1 MAF MAFB MAFF MAFG MAFK MAGT1 MAML2 MAMLD1 MANF MAP2K1 MAP2K3 MAP3K20 MAP3K8 MAP4K4 MAPK13 MAPK1IP1L MAPK6 MAPKAPK2 MARCKS MARCKSL1 MAT2A MBNL1 MCEMP1 MCL1 MCOLN2 MCTP1 MDFIC ME1 MED10 MED29 MEF2A MEF2C MEFV METRNL MFHAS1 MFSD1 MFSD2A MGAT1 MGAT4A MGLL MICOS13 MIER1 MIMS1 MIS18BP1 MITF MLEC MMP12 MMP14 MMP19 MMP9 MN1 MNDA MOB3A MOB4 MORF4L1 MPDU1 MPEG1 MPHOSPH6 MPP1 MRAS MRC1 MRFAP1 MRPL14 MRPL18 MRPL33 MS4A4A MS4A6A MS4A7 MSANTD3 MSN MSR1 MT-ATP6 MT-ATP8 MT-CO1 MT-CO2 MT-CO3 MT-CYB MT-ND1 MT-ND2 MT-ND3 MT-ND4L MT-ND5 MT-ND6 MT2A MTF1 MTHFR MTPN MYD88 MYL12B MYL6 MYLIP MYO1F MYO1G MYO5A N4BP1 NAB1 NAIP NAMPT NBN NBPF14 NBPF19 NCEH1 NCF1 NCF4 NCOA4 NCOA7 NCOR2 NDUFA3 NDUFC2 NECTIN2 NEMF NEU1 NFATC1 NFE2L2 NFIL3 NFKB1 NFKB2 NFKBIA NFKBID NFKBIZ NHERF1 NIBAN2 NICOL1 NINJ1 NKTR NLRP3 NOAZFP NOP10 NOP58 NOTCH2 NPC1 NPC2 NPL NPTN NQO2 NR1D2 NR1H3 NR4A1 NR4A2 NR4A3 NRIP1 NRIP3 NRP1 NRP2 NSD3 NUB1 NUCB1 NUCKS1 NUDC NUDT4 NUMA1 NUMB NUP58 NUPR1 OAT OAZ1 OAZ2 OGFRL1 OLFML2B OLR1 OPN3 OSER1 OSM OTUD1 OTULIN OXSR1 P2RX4 P2RX7 P4HA1 PABPC1 PABPC4 PAFAH1B2 PAIP2 PCBP1 PCSK7 PDE4A PDE4B PDE4D PDE4DIP PDGFB PDIA4 PDK4 PDLIM5 PDPN PDXK PDZD8 PEA15 PEAK1 PEBP1 PEDS1 PELI1 PER1 PFDN5 PFKFB3 PGK1 PHACTR1 PHF3 PHLDA1 PI4K2A PICALM PID1 PIGA PIK3AP1 PIK3R1 PILRA PIM1 PIM2 PIM3 PITPNA PKIB PKM PLA2G7 PLAC8 PLAU PLAUR PLCG2 PLD3 PLEC PLEK PLEKHB2 PLEKHF2 PLEKHO1 PLEKHO2 PLIN2 PLIN3 PLK3 PLSCR1 PLTP PLXDC1 PLXDC2 PLXNA1 PLXND1 PMEPA1 PMP22 PNISR PNN PNP PNPLA8 PNRC1 PNRC2 POGLUT1 POLR1F POLR2E POLR2L POMP PPA1 PPHLN1 PPM1G PPP1CB PPP1R15A PPP1R15B PPP1R18 PPP2CA PPP4C PPP4R2 PPT1 PRDM8 PRDX1 PRDX2 PRELID1 PRKACA PRKCD PRMT9 PRNP PRP4K PRPF38B PSAP PSMA7 PSME2 PSTPIP2 PTGES3 PTGS2 PTMA PTP4A1 PTPN1 PTPN12 PTX3 PXDC1 PYCARD QSOX1 RAB10 RAB13 RAB1A RAB20 RAB31 RAB34 RAB7A RAB8B RAB9A RAC1 RAD21 RALA RALGDS RAP1B RAP2A RAP2B RAPGEF1 RAPGEF2 RAPH1 RARRES1 RASA3 RASGEF1B RASGRP3 RASSF3 RASSF4 RB1 RB1CC1 RBBP4 RBIS RBM17 RBM39 RBM47 RBM6 RBMS1 RCAN1 RCSD1 REEP5 RELA RELB RELT RFFL RFTN1 RGL1 RGS1 RGS10 RGS12 RGS16 RGS19 RGS2 RHOA RHOB RHOG RHOQ RHOU RILPL2 RIN2 RIN3 RIPOR1 RIT1 RNASE1 RNASE6 RNASET2 RNF130 RNF141 RNF144B RNF145 RNF19B RNF213 RNMT ROCK1 RP2 RPL10 RPL10A RPL13 RPL13A RPL15 RPL18A RPL21 RPL23 RPL23A RPL27 RPL28 RPL3 RPL30 RPL35A RPL38 RPL39 RPL41 RPL7 RPL8 RPL9 RPLP0 RPLP1 RPLP2 RPN1 RPS10 RPS11 RPS12 RPS13 RPS14 RPS16 RPS18 RPS19 RPS2 RPS20 RPS24 RPS25 RPS26 RPS27 RPS27A RPS28 RPS29 RPS3 RPS3A RPS5 RPS6KA3 RPS8 RPS9 RTN3 RTN4 RUFY3 RUNX2 RUNX3 S100A10 S100A11 S100A4 S100A6 S100A8 S100A9 S100B SAMD4A SAMHD1 SAMSN1 SAP18 SAR1A SAR1B SAT1 SCAF11 SCAMP2 SCAND1 SCARB2 SCN1B SCPEP1 SDC2 SDC3 SDC4 SDCBP SDS SDSL SEC22B SEC24A SEC61B SEC61G SEC62 SELENOK SELENOP SEMA6B SEMA7A SERF2 SERINC1 SERP1 SERPINA1 SERPINB1 SERPINB2 SERPINB8 SERPINB9 SERPINF1 SERPING1 SERPINH1 SESN2 SESTD1 SETDB2 SFXN3 SGK1 SGPP1 SH3BGRL3 SH3BP5 SH3PXD2B SHOC2 SIGLEC1 SIPA1L1 SIRAL2 SIRPA SKI SLAMF1 SLAMF8 SLC11A1 SLC11A2 SLC12A7 SLC15A3 SLC16A10 SLC16A3 SLC18A2 SLC1A3 SLC20A1 SLC25A3 SLC25A36 SLC25A37 SLC25A44 SLC25A6 SLC26A11 SLC2A3 SLC2A6 SLC35F2 SLC38A1 SLC38A2 SLC39A8 SLC40A1 SLC41A2 SLC43A2 SLC43A3 SLC44A1 SLC4A7 SLC5A3 SLC6A6 SLC7A11 SLC7A5 SLC7A7 SLC8B1 SLCO2B1 SLFN5 SLU7 SMAD2 SMAD7 SMAP2 SMC5 SMCHD1 SMG1 SMIM3 SMIM30 SMOX SMS SNAI1 SNAPC1 SNN SNRPB SNX10 SNX2 SNX29 SNX6 SNX9 SOAT1 SOCS3 SOD2 SON SORL1 SOX4 SP100 SP3 SPATA13 SPATS2L SPCS3 SPG7 SPHK1 SPINT2 SPP1 SPRED1 SPTY2D1 SQOR SRC SREK1 SRGAP1 SRGN SRP19 SRRM1 SRRM2 SRSF11 SRSF3 SRSF7 SSB SSBP3 SSR1 SSR2 SSR4 SSTR2 ST3GAL1 ST3GAL6 ST8SIA4 STAB1 STARD3NL STAT1 STAT4 STAT5A STK26 STK4 STK40 STMN1 STX11 STX3 STX7 STXBP2 SUMO3 SURF4 SUSD6 SYAP1 SYNE3 SYTL3 TAB2 TACSTD2 TAF13 TAGAP TAGLN2 TANC2 TAP1 TAP2 TBC1D4 TBK1 TBXAS1 TCEAL4 TCEAL9 TCF25 TCF4 TCP1 TECR TENT5A TESK1 TFDP1 TFEC TFRC TGFB1 TGFBI TGFBR2 TGIF1 THAP2 THBD THBS1 THEMIS2 TIAL1 TIAM1 TICAM1 TIMP1 TIMP2 TIPARP TLE4 TLE5 TLNRD1 TLR2 TLR4 TMBIM6 TMED2 TMEM123 TMEM127 TMEM147 TMEM176A TMEM176B TMEM219 TMEM51 TMEM70 TMPO TMSB10 TMSB4X TNF TNFAIP2 TNFAIP3 TNFAIP6 TNFAIP8 TNFRSF14 TNFRSF1A TNFRSF1B TNFRSF4 TNFRSF9 TNFSF12 TNFSF13B TNFSF15 TNFSF9 TNIP1 TNIP3 TNS3 TOP1 TP53BP2 TPI1 TPM3 TPM4 TPP1 TPRA1 TPT1 TRAF1 TREM1 TREM2 TRIB1 TRIM8 TRIP10 TRIR TRPM2 TSC22D1 TSC22D3 TSHZ1 TSPAN4 TSPO TSPYL2 TTYH2 TTYH3 TUBA1C TUBB TUBB4B TUBB6 TXN TXNIP TXNRD1 TYMP TYROBP UBA52 UBAC2 UBAP1 UBB UBC UBE2B UBE2D1 UBE2D3 UBE2E2 UBE2G2 UBE2J1 UBE2L3 UBE2R2 UBL3 UCP2 UFM1 UGCG UNC93B1 UPF2 UPP1 UQCRFS1 USF2 USP15 USP53 USPL1 VAMP5 VAMP8 VAPA VASP VAT1 VCAN VIM VMP1 VSIG4 VSIR WARS1 WAS WBP4 WDR1 WTAP XAF1 XPO6 XYLT1 YBX1 YBX3 YWHAB YWHAH YWHAZ ZBTB38 ZBTB4 ZC3H12C ZC3H13 ZC3HAV1 ZDHHC20 ZEB2 ZFAND2A ZFAND5 ZFAND6 ZFHX3 ZFP36L1 ZFP36L2 ZFX ZHX2 ZMIZ1 ZNF267 ZNF281 ZNF292 ZNF331 ZNF706 ZNF710 ZNFX1 ZSWIM6
